Paper: PMC10933175
Gene lists read by software from the paper's tables and supplementary files (Rummagene). Names were converted to human gene symbols, whatever the organism studied; row order is not kept.

Column: 18_2024_5176_MOESM1_ESM.docx-0-Name
Genes (12): EHMT1, KMT2C, SNAP25, SLC18A2, SYP, SYT1, EZH2, DLG4, SETDB1, EHMT2, SETD5, SYT2
